Gene lists read by software from the paper's tables and supplementary files (Rummagene). Names were converted to human gene symbols, whatever the organism studied; row order is not kept.

Genes (2166): AACS AAK1 ABAT ABCA1 ABCA3 ABCA8 ABCB1 ABCB10 ABCB9 ABCC4 ABCD2 ABCD3 ABCG2 ABHD12B ABHD2 ABHD8 ABI1 ABI2 ABI3BP ABL2 ABLIM3 ABR ABRA ABRAXAS2 ABTB2 ACACA ACAD8 ACO1 ACP6 ACSL3 ACSS3 ACVR1 ACVR1B ACVR1C ACYP2 ADAM18 ADAM22 ADAM23 ADAM9 ADAMTS10 ADAMTS5 ADAMTS9 ADAMTSL3 ADARB1 ADARB2 ADCK1 ADCY1 ADCY9 ADD2 ADD3 ADGRG6 ADGRL2 ADGRL3 ADGRV1 ADH5 ADIPOR2 ADK ADNP2 ADSS1 ADSS2 AEBP2 AFAP1 AFF1 AFF4 AFG2A AFG2B AFTPH AGO2 AGPAT3 AGPAT4 AGPAT5 AIFM1 AIG1 AK3 AKAP13 AKAP6 AKAP7 AKR1B1 AKT2 AKT3 ALDH1A3 ALDH2 ALDOA ALG6 ALKBH5 ALOX5 ALPK1 AMACR AMOTL1 AMY2B AMZ2 ANGPT1 ANGPT2 ANK2 ANKDD1A ANKFY1 ANKH ANKHD1 ANKLE2 ANKRD10 ANKRD11 ANKRD13C ANKRD17 ANKRD18A ANKRD20A1 ANKRD28 ANKRD44 ANKRD50 ANKRD55 ANKRD6 ANKRD7 ANKS1A ANKS1B ANP32E ANTXR2 AP2A2 AP3B1 AP3S2 AP4E1 AP4S1 APBA2 APBB2 APLP2 APOBEC3B APOL2 APP ARFGAP1 ARFGAP2 ARFGEF2 ARFIP1 ARG2 ARGLU1 ARHGAP12 ARHGAP20 ARHGAP21 ARHGAP24 ARHGAP25 ARHGAP26 ARHGAP9 ARHGEF10 ARHGEF11 ARHGEF18 ARHGEF7 ARID1B ARID4B ARIH1 ARK2C ARL1 ARL10 ARL3 ARL6IP1 ARMC9 ARMCX3 ARNT ARNT2 ARRB2 ASB2 ASB3 ASB9 ASCC1 ASH2L ASPH ATAD2 ATE1 ATF1 ATF2 ATF7 ATF7IP ATG5 ATG7 ATMIN ATP10B ATP11A ATP11B ATP13A1 ATP13A3 ATP1A3 ATP1B2 ATP2A2 ATP2B1 ATP2B2 ATP5MC1 ATP5PD ATP6V0C ATP6V1D ATP6V1E2 ATP6V1G1 ATP6V1H ATP8A1 ATP8A2 ATP8B2 ATP9A ATP9B ATRN ATRNL1 ATXN1 ATXN10 ATXN7 AUH AUTS2 B3GALT6 B3GAT1 B4GALNT4 BABAM2 BACH1 BAG1 BAIAP2 BANK1 BANP BBS9 BBX BCAT1 BCL2 BCL2L13 BCO2 BCOR BDP1 BGN BICD1 BIRC6 BIVM BLM BLOC1S5 BLOC1S6 BLTP1 BMAL1 BMP2K BMPR1B BNC2 BPGM BPHL BPTF BRD10 BRINP3 BRPF3 BSG BTBD8 BTNL3 BZW1 C2CD3 C2CD5 CA1 CA10 CA8 CACNA1A CACNA1B CACNA1C CACNA1D CACNA1G CACNA1I CACNA2D2 CACNB2 CADM2 CADPS2 CALD1 CALN1 CAMK1D CAMK4 CAMSAP1 CAND1 CANX CAPN5 CAPRIN1 CAPS2 CARD8 CARMIL1 CARS2 CASK CASP6 CAST CAT CATSPERB CBFA2T2 CBFA2T3 CBL CBX5 CCAR1 CCDC110 CCDC117 CCDC122 CCDC126 CCDC138 CCDC144A CCDC18 CCDC3 CCDC34 CCDC50 CCDC57 CCDC6 CCDC91 CCDC92 CCDC93 CCNB1IP1 CCND3 CCNDBP1 CCNE1 CCNY CCR6 CCR9 CCT2 CD47 CD58 CD59 CDC123 CDC34 CDC42 CDC50A CDH11 CDH12 CDH26 CDH8 CDK5RAP1 CDKL1 CDON CEMIP2 CEP290 CEP43 CEP78 CERCAM CERS6 CERT1 CFAP263 CFAP97 CFTR CHAF1A CHD1 CHD2 CHD5 CHD6 CHD7 CHD9 CHERP CHFR CHID1 CHKA CHKB CHL1 CHM CHMP4A CHMP5 CHMP7 CHN1 CHN2 CHPT1 CHST11 CHST12 CIB2 CIITA CISD2 CIT CKAP4 CLASP2 CLCC1 CLCN2 CLCN5 CLDN11 CLGN CLIC4 CLIC5 CLIC6 CLIP1 CLK4 CLN8 CLSTN2 CLSTN3 CLTB CLYBL CMTM5 CNDP1 CNGB3 CNKSR2 CNOT6 CNPY3 CNTN1 CNTN4 CNTNAP2 CNTNAP4 CNTNAP5 COBL COG3 COG6 COL11A1 COL4A5 COL6A1 COL9A3 COMMD10 COPE COPG2 COPS7B CORO1C CORO2B COX16 COX4I1 COX6A1 COX7A2 COX7A2L CPAMD8 CPD CPE CPEB1 CPM CPN1 CPNE4 CPNE8 CPNE9 CPSF2 CPSF6 CPT1B CREBL2 CREBZF CRELD1 CRLF1 CRTC3 CRYAB CRYZL1 CSGALNACT2 CSK CSMD1 CSMD3 CSNK1A1 CSNK1G1 CSNK1G3 CSTF3 CTCFL CTDP1 CTDSP2 CTDSPL2 CTIF CTNNA1 CTNNA2 CTNNBL1 CTNND2 CTNS CTSB CTSK CUL5 CYB5B CYB5D2 CYB5R3 CYLC2 CYP46A1 CYP4F8 CYP4V2 CYRIA CYRIB DAB1 DAB2 DACH1 DBN1 DBNDD2 DCAF1 DCLK1 DCLRE1C DDHD1 DDR2 DDX1 DDX17 DDX27 DDX47 DDX52 DDX54 DDX59 DDX60L DENND10 DENND1B DENND2A DENND3 DENND4C DENND5A DENND5B DEUP1 DGKI DGKQ DGUOK DHRS12 DHRS9 DHX16 DHX29 DHX34 DHX9 DIAPH1 DICER1 DIPK1A DIPK1B DIS3L DIXDC1 DKC1 DLG1 DLG4 DLGAP1 DMD DMXL2 DNAAF4 DNAH17 DNAH7 DNAH9 DNAI4 DNAI7 DNAJB9 DNAJC12 DNAJC21 DNAJC25 DNAJC27 DNAJC3 DNAJC6 DNASE1 DNER DNMBP DNPEP DOCK1 DOCK5 DOCK6 DOCK7 DOCK9 DOK6 DPF3 DPP10 DPP6 DPP8 DPYD DPYSL2 DPYSL3 DRC11 DSC3 DSCAM DSCAML1 DSEL DST DTD1 DTNBP1 DTYMK DUS1L DUSP22 DVL1 DYNC1H1 DYNC2H1 DYNLT2 DYRK1A EARS2 EBAG9 ECHDC2 ECI1 ECT2 EDEM3 EEF1E1 EEF2 EEIG2 EFHC2 EFNA5 EGFL6 EHBP1 EHMT1 EIF2AK2 EIF2B3 EIF2S1 EIF3C EIF3K EIF4A1 EIF4A2 EIF4E2 EIF4G1 EIF4G3 EIF5A ELAVL1 ELAVL4 ELF2 ELMO1 ELOVL2 ELOVL4 ELOVL5 ELOVL6 ELP1 ELP3 EML1 EML2 ENAH ENOPH1 ENOX2 ENPP6 ENPP7 ENSA EP300 EP400 EPB41L1 EPB41L4A EPB41L4B EPC1 EPHA3 EPHA7 EPN1 EPRS1 EPS15 ERBB3 ERC1 ERCC3 ERG ERGIC1 ERICH1 ERLIN1 ERO1A ESD ESF1 ETS2 ETV5 ETV6 EWSR1 EXOC6 EXOC6B EXT1 EXTL2 FADS1 FAIM2 FAM110B FAM114A2 FAM117A FAM120A FAM120B FAM135A FAM161A FAM168A FAM169A FAM177A1 FAM3C FARP1 FARSB FAT3 FBXL16 FBXL17 FBXL4 FBXO11 FBXO22 FBXO25 FBXO28 FBXO38 FBXO42 FBXO7 FBXO9 FBXW2 FBXW7 FDX1 FGD4 FGF1 FGF12 FGF18 FGFR1OP2 FGFR2 FHIP1A FHIP1B FIGNL1 FILIP1 FKBP9 FLCN FLRT2 FLYWCH1 FMNL2 FN1 FN3KRP FNBP1 FNDC3B FNTB FOXJ2 FOXJ3 FOXK1 FOXO3 FOXP1 FREM3 FRMD4A FRMD4B FRRS1 FRS2 FRYL FSD1L FUCA1 FUCA2 FUT5 FYTTD1 FZR1 GAB2 GABBR2 GABRA2 GABRB2 GABRB3 GABRG2 GABRG3 GAK GALNT7 GANC GAP43 GAPVD1 GARNL3 GART GATAD2B GBE1 GDAP2 GDNF GDPD1 GEMIN6 GET1 GFM1 GFOD2 GFPT1 GFPT2 GFRA2 GGA2 GIGYF2 GLE1 GLG1 GLOD4 GLRA3 GLRB GLRX3 GLS GLT1D1 GLT8D1 GMDS GMEB1 GMEB2 GNA12 GNA14 GNAL GNAQ GNAS GNB1 GNB4 GNB5 GNE GNG2 GNG4 GNG7 GNL3L GNS GOLGA3 GOLGA4 GOLGA7 GOLGA8B GOLGB1 GOLIM4 GOLPH3 GON4L GOSR1 GOT2 GP1BB GPAM GPBP1 GPBP1L1 GPD1L GPHN GPM6A GPR107 GPR155 GPR158 GPR176 GPR180 GPR63 GPSM2 GPT GRB2 GREM1 GREM2 GRIA2 GRIA3 GRIA4 GRID1 GRIK2 GRIN2A GRK4 GRM7 GSDME GSE1 GSPT1 GSTA4 GSTCD GSTO2 GTF2H3 GTF3C1 GULP1 H4C11 H4C12 H4C13 H4C5 H4C8 HACD3 HCN1 HDAC2 HDAC8 HDAC9 HDDC2 HEATR5B HECTD1 HELZ HERC3 HERC4 HEXIM2 HGSNAT HHAT HIF3A HINT1 HINT3 HIP1R HIPK1 HIPK4 HIVEP1 HIVEP2 HK1 HLF HMGA2 HMGB1 HMGCLL1 HMOX2 HNRNPA1 HNRNPH1 HNRNPL HNRNPM HNRNPR HNRNPUL1 HOMER1 HOPX HPCAL1 HPGD HPS1 HS2ST1 HS6ST2 HS6ST3 HSD17B11 HSD17B4 HSDL2 HTT HUWE1 HYCC1 IBTK ICA1L IDE IDI1 IFI44L IFI6 IFIT1 IFT172 IFT38 IFT56 IFT80 IGFBP7 IGSF3 IHO1 IKBKB IKZF4 IKZF5 IL17RC IL1RAPL1 IL1RAPL2 IL27RA IL6ST IMPACT ING1 ING2 ING4 INO80 INPP1 INPP5A INPP5F INSR INTS1 INTU IPO5 IPO8 IQCE IQCK IQGAP1 IQSEC3 IRAK1BP1 IREB2 ITFG1 ITGA8 ITGAV ITGB8 ITGBL1 ITIH5 ITPR2 ITSN1 ITSN2 IVL JAK1 JAZF1 KANK1 KANK2 KATNAL1 KATNB1 KATNIP KBTBD11 KBTBD2 KCMF1 KCNAB1 KCNAB2 KCND3 KCNE3 KCNH5 KCNJ6 KCNK1 KCNK10 KCNQ4 KCNQ5 KCNT2 KCTD16 KCTD2 KDELR3 KDSR KHDC4 KHDRBS3 KIAA0232 KIAA0319 KIAA0513 KIAA1217 KIDINS220 KIF16B KIF1B KIF25 KIF2C KIF3B KIF6 KIFAP3 KIN KLHDC4 KLHL14 KLHL23 KLHL27 KLHL29 KLHL5 KLHL9 KLK5 KMT2E KNDC1 KPNA1 KPNA3 KRABD2 KSR1 KSR2 L3MBTL3 LACTB2 LAMA2 LAMA3 LAMB1 LAMP1 LAPTM4A LAPTM4B LARP1 LARP7 LARS1 LATS2 LCORL LDB1 LDLRAD3 LETM1 LHFPL4 LIMCH1 LIMS1 LIPA LIPG LITAF LMBR1 LMCD1 LMF2 LMO7 LMOD3 LMTK1 LNX1 LONP1 LONP2 LONRF2 LONRF3 LPAR1 LPCAT2 LPCAT3 LPP LPXN LRBA LRCH1 LRCH2 LRCH3 LRFN5 LRGUK LRP2 LRP8 LRPPRC LRRC2 LRRC40 LRRC58 LRRC8B LRRFIP2 LRRTM2 LSS LUC7L2 LUZP1 LYPLA1 LYPLAL1 LYRM4 LYRM7 MACF1 MACROD2 MAGED2 MAGI1 MAGI2 MAGOH MAML2 MAN1A1 MAN1B1 MAN2A1 MAN2B2 MANEA MAP2K2 MAP2K5 MAP3K2 MAP3K7 MAP3K9 MAP4K4 MAP4K5 MAP7D2 MAPK1 MAPK10 MAPK14 MAPK4 MAPK8IP3 MAPK9 MAPKAP1 MARK1 MASP2 MAST2 MBD2 MBD5 MBNL1 MBNL2 MBP MCC MCCC1 MCF2L2 MCM3 MCM3AP MDGA2 ME1 ME2 ME3 MED13L MED14 MED21 MED30 MED31 MED7 MED8 MEF2C MEGF10 MERTK MEST METTL16 MFF MFN1 MFNG MFSD1 MFSD8 MGAT5B MIA2 MIB1 MICAL2 MICU1 MICU3 MIGA1 MITF MKLN1 MLLT10 MLLT3 MLXIP MMAA MMD MMP16 MMP24 MMP25 MMP28 MND1 MOB1A MOB3B MORN5 MPHOSPH6 MPP7 MPPED2 MPZL1 MRAP2 MRPL19 MRPL3 MRPL33 MRPL37 MRPS28 MRPS35 MRPS5 MSH2 MSRA MSRB2 MTA3 MTDH MTERF4 MTFR1 MTMR12 MTR MTREX MTUS1 MUC13 MUSK MVB12A MYCBP MYCBP2 MYH10 MYH11 MYH15 MYLK MYO10 MYO1E MYO6 MYO9A MYOM2 MYOM3 MYT1L NACA NADK NAF1 NAGK NALCN NANS NARF NAV2 NAV3 NCALD NCAM1 NCAM2 NCK1 NCKAP1 NCOA2 NCOR1 NCOR2 NDE1 NDFIP2 NDRG3 NDST1 NDUFA10 NDUFAB1 NDUFB2 NDUFS4 NEBL NECAP1 NEDD1 NEDD4 NEDD4L NEGR1 NEK4 NEK7 NEO1 NETO1 NF1 NF2 NFE2L3 NFIB NFIC NFKB1 NFRKB NFX1 NFYC NGB NIBAN1 NIPSNAP1 NKAIN2 NKAP NKD2 NLGN1 NLN NLRP10 NME7 NMT2 NNMT NNT NOB1 NOL10 NOL7 NOS1AP NOTCH1 NOTCH4 NOX5 NPAS3 NPC1 NPHP3 NPHP4 NPM1 NQO2 NR1D2 NR2C2 NR3C1 NRG3 NRK NRP1 NRXN1 NRXN3 NSD1 NSD3 NSG2 NSMAF NSMCE4A NSRP1 NSUN5 NT5C2 NT5DC3 NTAN1 NTN4 NTRK2 NTRK3 NUCB2 NUDT4 NUDT6 NUFIP1 NUFIP2 NUMA1 NUMB NUP160 NUP214 NUP58 NUP88 NUP98 OCA2 OCEL1 ODF2 ODF2L OGDH OGFOD1 OLFM1 OMA1 OPCML OR3A2 OSBPL1A OSBPL8 OSBPL9 OSTF1 OSTM1 OXCT1 OXR1 P2RY14 P3H1 P4HB PAAF1 PABPN1 PACC1 PACS2 PACSIN2 PADI1 PAG1 PAH PAK1 PAK2 PALLD PALM2AKAP2 PAM PAN3 PANK1 PAPOLA PAPOLG PAPPA2 PAQR8 PARD3B PARL PARN PARP14 PARP6 PARVB PATL1 PAX2 PAX3 PAX4 PBX1 PCDH11X PCDH17 PCDH7 PCDH9 PCDHGA10 PCDHGA2 PCDHGA3 PCDHGB3 PCF11 PCLAF PCM1 PCNT PCNX1 PCSK2 PCYOX1 PCYT2 PDCD11 PDCL PDE11A PDE1A PDE1C PDE4A PDE4D PDE7A PDE8A PDE8B PDGFRL PDHA1 PDHX PDIA4 PDIA5 PDLIM5 PDPK1 PDS5A PDS5B PDSS2 PDXK PDZRN3 PDZRN4 PECR PELI1 PEX26 PEX5L PFKL PGAP1 PGBD1 PGBD5 PGPEP1 PHACTR1 PHACTR2 PHC3 PHF14 PHF20 PHKB PHLDA2 PHRF1 PHTF2 PI4K2A PIAS1 PICALM PIGK PIGL PIK3C2A PIK3C3 PIK3CA PIK3R1 PIK3R3 PIK3R4 PIP5K1A PIP5K1B PITPNA PITPNC1 PITPNM2 PITRM1 PJVK PKD1 PKN2 PKNOX1 PKNOX2 PKP3 PLA2G6 PLA2R1 PLAAT1 PLCB1 PLCG2 PLCL1 PLCL2 PLD5 PLD6 PLEKHB1 PLEKHB2 PLEKHG4B PLPBP PLSCR4 PLXNA2 PMPCB PMS1 PNMA8A PNPLA4 PNPLA8 PNPO POFUT2 POGLUT1 POLDIP3 POLH POLR1B POLR2H POLR2I POPDC1 POSTN PPARA PPFIA2 PPID PPIL4 PPM1A PPM1B PPM1F PPM1K PPP1CB PPP1CC PPP1R12C PPP1R13B PPP1R15A PPP1R7 PPP1R9A PPP2R1A PPP2R2B PPP2R5A PPP2R5C PPP2R5E PPP3CA PPP3CC PPP3R1 PPP4R1 PPTC7 PRC1 PRDM15 PRDM2 PRDX2 PREX1 PRKAA1 PRKAB2 PRKAR1B PRKCB PRKCE PRKCI PRKCQ PRKD1 PRLR PRMT2 PROM1 PRP4K PRPS2 PRPSAP1 PRPSAP2 PRR14 PRSS3 PRTFDC1 PSCA PSD3 PSEN1 PSMA7 PSMD12 PSME4 PSPC1 PSRC1 PTAR1 PTBP2 PTCD2 PTCD3 PTCH1 PTCHD1 PTEN PTGR2 PTK2B PTN PTP4A1 PTPN3 PTPN5 PTPRA PTPRD PTPRG PTPRK PTPRM PTPRN2 PTPRO PTPRR PUM1 PUM2 PUM3 PURG PUS10 PUS7 PWWP2B PXMP2 PXMP4 PXYLP1 PYM1 QTMAN RAB10 RAB18 RAB21 RAB2A RAB33B RAB3C RAB3GAP1 RAB3IP RAB40B RABEP1 RABGAP1L RABIF RAD17 RAD50 RAD51C RAE1 RAF1 RAI1 RALGPS1 RALYL RANBP3 RANBP9 RANGRF RAP1GDS1 RAPGEF2 RAPGEF4 RAPGEF5 RARS2 RASA1 RASA3 RASAL2 RASGRF2 RASGRP3 RBBP9 RBCK1 RBFOX2 RBL1 RBM33 RBM5 RBM6 RBMS1 RBMS3 RBP7 RC3H2 RCC1L RCOR3 RDH10 RDX REEP3 RELCH REPS1 RERE RETREG3 REV3L RFLNB RFPL2 RFX1 RFX3 RGL1 RGS12 RGS5 RHBDD2 RHOA RHOB RICTOR RIF1 RIMS2 RIMS3 RIN3 RIPOR2 RIT1 RIT2 RLF RNASET2 RNF111 RNF114 RNF115 RNF130 RNF14 RNF141 RNF144A RNF145 RNF149 RNF152 RNF169 RNF17 RNF175 RNF180 RNF207 RNF213 RNF220 RNGTT ROCK1 RORA RORB RPA1 RPA2 RPL13 RPL18 RPL22L1 RPL27A RPL5 RPL7 RPLP1 RPLP2 RPN2 RPP40 RPRD2 RPS6KA5 RPS7 RPUSD4 RRAGA RRM1 RRM2B RRP1 RRP12 RSF1 RSPRY1 RTEL1 RTF1 RTN1 RUBCN RUFY2 RUNX1T1 RXFP1 RYBP SACK1B SACS SAMD12 SAMD3 SAMD8 SAMSN1 SANBR SAP30BP SASS6 SATB1 SBNO1 SCARB2 SCD SCD5 SCFD1 SCHIP1 SCML2 SCN10A SCN1A SCO2 SCOC SCYL2 SDC2 SDCCAG8 SDF4 SDHAF3 SDHC SDK2 SEC14L1 SEC14L2 SEC14L5 SEC16A SEC23A SEC61B SEC63 SEMA3C SEMA3E SEMA4F SEMA6A SENP3 SERPINI2 SESN3 SETD2 SETD3 SETD5 SEZ6L SF3A2 SF3A3 SFSWAP SGCB SGCD SGIP1 SGK2 SGK3 SGSH SGSM2 SH3BP5 SH3D19 SH3GL3 SH3KBP1 SH3PXD2A SH3PXD2B SH3YL1 SHANK2 SHCBP1 SHOC2 SHPK SHROOM2 SHTN1 SIAH1 SIGIRR SIGLEC15 SIPA1L3 SIRAL1 SKAP1 SKI SKIC3 SLAIN1 SLAIN2 SLC12A8 SLC13A4 SLC16A14 SLC1A1 SLC22A15 SLC22A16 SLC24A2 SLC24A3 SLC25A12 SLC25A16 SLC25A17 SLC25A25 SLC25A40 SLC25A46 SLC27A4 SLC29A1 SLC2A11 SLC2A13 SLC2A14 SLC2A9 SLC30A7 SLC30A8 SLC30A9 SLC34A2 SLC35A3 SLC37A3 SLC38A10 SLC39A14 SLC43A2 SLC44A1 SLC44A5 SLC46A3 SLC4A10 SLC4A4 SLC4A5 SLC60A2 SLC67A1 SLC6A13 SLC7A1 SLC7A11 SLC7A14 SLC7A6 SLC7A8 SLC8A1 SLC9A5 SLC9C2 SLCO3A1 SLIT1 SLX4 SMAD1 SMAD2 SMAD3 SMAD9 SMARCA4 SMARCAL1 SMARCC1 SMC4 SMG1 SMN1 SMPDL3A SMURF2 SNAP23 SNAPC1 SNCA SNED1 SNRPN SNTB2 SNTG1 SNURF SNX10 SNX14 SNX24 SNX25 SNX3 SNX7 SOD1 SORBS2 SORCS1 SOS2 SOX5 SPAG16 SPAG8 SPAG9 SPAST SPCS2 SPG7 SPIRE1 SPOCK1 SPOCK3 SPTBN1 SPTBN2 SPTLC2 SREBF2 SREK1IP1 SRGAP3 SRM SRPK1 SRR SRRM2 SRSF3 SRSF7 SS18 SS18L1 SS18L2 SSBP2 SSR1 SSU72 SSX2IP ST3GAL3 ST3GAL4 ST6GALNAC3 ST7 ST7L STAM2 STAMBPL1 STARD13 STAT1 STAT5B STAU1 STAU2 STEAP3 STK11 STK24 STK3 STK33 STK35 STK38L STK39 STMN4 STOM STOX2 STRBP STRIP2 STRN3 STT3A STT3B STX16 STX1A STX4 STX6 STXBP5L STXBP6 SUCLG1 SUFU SULT4A1 SUMO3 SUPT20H SUPT3H SURF4 SURF6 SV2B SYBU SYK SYNE1 SYNE2 SYNJ2BP SYNPO2 SYNPR SYS1 SYT1 SYT2 SYT3 SYTL2 SZT2 TAB3 TACC1 TACC2 TAF1B TAF2 TAF3 TAF4B TAFA5 TALDO1 TANC1 TANC2 TARS3 TAS2R14 TATDN3 TAX1BP1 TBC1D1 TBC1D14 TBC1D15 TBC1D22B TBC1D31 TBC1D5 TBC1D9B TBCB TBK1 TBL2 TBXAS1 TCAF1 TCF25 TCF4 TCFL5 TCP11L2 TCTN3 TDRD3 TDRD7 TEK TF TFCP2 TFDP1 TFDP2 THEM4 THRAP3 THRB THSD7A THTPA TIAM2 TIPRL TJP3 TLE2 TLE4 TLK1 TLK2 TLN1 TLN2 TM2D1 TM7SF3 TMBIM4 TMC5 TMED4 TMED7 TMEFF2 TMEM107 TMEM108 TMEM11 TMEM129 TMEM131 TMEM167A TMEM17 TMEM170B TMEM178A TMEM181 TMEM184B TMEM39A TMEM44 TMEM68 TMEM74 TMEM87A TMPRSS12 TMPRSS15 TMTC2 TMTC3 TMTC4 TNFRSF10C TNFRSF21 TNFSF13 TNIK TNKS2 TNN TNRC6A TNRC6B TOR1A TOX2 TP53BP1 TPD52L2 TPK1 TPM3 TPMT TPST1 TRAF1 TRAF3 TRAFD1 TRAPPC8 TRAPPC9 TRERF1 TRIM14 TRIM16 TRIM24 TRIM26 TRIM32 TRIM37 TRIM4 TRIO TRIP11 TRIP13 TRIP4 TRPC1 TRPM3 TRPV1 TRPV6 TRRAP TRUB1 TSEN2 TSHZ2 TSPAN14 TSPAN5 TSPAN9 TSSK4 TTBK2 TTC12 TTC39B TTC5 TTLL1 TTLL11 TTLL7 TTN TTPAL TUBGCP4 TULP4 TUSC3 TVP23A TXNRD1 TXNRD3 U2SURP UBA2 UBA6 UBAP1 UBAP2L UBE2B UBE2C UBE2D1 UBE2D3 UBE2E1 UBE2G1 UBE2G2 UBE2H UBE2J1 UBE2J2 UBE2K UBE2O UBE2R2 UBE2U UBE3A UBE4B UBTD2 UCHL3 UCKL1 UFSP2 UGCG UGP2 UNC13C UNC45A UNC5A UNC79 UNK UNKL USP10 USP24 USP28 USP3 USP34 USP37 USP4 USP45 USP6NL USPL1 UST UTRN VAPB VDAC1 VDAC3 VEZT VGLL4 VPS13A VPS13C VPS13D VPS33B VPS37B VPS52 VPS53 VPS54 VRK2 VRK3 VSNL1 VTA1 VTI1A VWA5A WASF1 WASHC4 WBP4 WDFY1 WDR17 WDR20 WDR27 WDR33 WDR37 WDR45B WDR48 WDR5B WDR7 WDR70 WDR81 WDR93 WDSUB1 WIPI1 WIPI2 WNK1 WRAP73 WSCD2 WWC1 WWC2 WWOX WWP1 WWP2 XAF1 XIAP XPNPEP3 XRCC3 XRCC6 YAP1 YEATS2 YIPF1 YIPF6 YJU2 YPEL2 YTHDC2 YWHAE ZBTB20 ZBTB44 ZBTB46 ZBTB7A ZC2HC1A ZC3H12D ZC3H13 ZC3H18 ZC3H6 ZC3H7B ZC3HC1 ZCCHC7 ZCWPW2 ZDHHC11 ZDHHC2 ZDHHC20 ZDHHC21 ZDHHC4 ZDHHC9 ZEB1 ZEB2 ZER1 ZFAND1 ZFAND2A ZFAND3 ZFP28 ZFP64 ZFP69 ZFPM1 ZFYVE28 ZMAT4 ZMPSTE24 ZMYM4 ZMYM6 ZMYND11 ZNF106 ZNF112 ZNF117 ZNF12 ZNF141 ZNF146 ZNF148 ZNF200 ZNF263 ZNF277 ZNF292 ZNF311 ZNF320 ZNF333 ZNF337 ZNF346 ZNF41 ZNF432 ZNF451 ZNF468 ZNF493 ZNF496 ZNF512B ZNF514 ZNF540 ZNF547 ZNF589 ZNF605 ZNF626 ZNF638 ZNF652 ZNF655 ZNF667 ZNF682 ZNF708 ZNF709 ZNF738 ZNF804A ZNF808 ZNF827 ZNF836 ZNF862 ZNF875 ZRANB3 ZSCAN22 ZSCAN29 ZSCAN5A ZZZ3
Column: 1759-8753-2-13-S1.XLS-Brain-Gene_Symbol
Caption: with single-nucleotide variation was obtained from the supplementary information published by Khaitovich et al. [3**1**]  Additional file 1Insertion and deletion-associated genes differentially expressed between humans and chimpanzees. Microsoft Excel file listing all insertions and deletion (INDEL)-associated genes differentially expressed between humans and chimpanzees for each tissue type (brain, testis, heart, liver and kidney)  Click here for file

Genes (2118): AACS AAK1 ABAT ABCA9 ABCB1 ABCB10 ABCC5 ABCC9 ABCD3 ABCG2 ABHD2 ABI1 ABL2 ABLIM1 ABRA ABTB2 ACAD10 ACAD8 ACADSB ACAN ACBD6 ACO1 ACOT11 ACOX3 ACP6 ACSL3 ACSS3 ACTL6A ACVR1B ACVR1C ADAD1 ADAM18 ADAM19 ADAM23 ADAM9 ADAMTS18 ADAMTS20 ADAMTS6 ADAMTS8 ADAMTS9 ADAMTSL1 ADARB1 ADGRE2 ADGRL3 ADH1B ADH5 ADK ADNP2 AFAP1L2 AFF1 AFF4 AFG2A AFG2B AFTPH AGK AGPAT3 AGPAT5 AGTPBP1 AGTR1 AHCTF1 AHCYL1 AHCYL2 AHRR AIG1 AK3 AKAP13 AKAP6 AKAP7 AKR1B1 AKT3 ALCAM ALDH2 ALDH8A1 ALDOA ALG6 ALKBH5 ALPK2 AMACR AMBRA1 AMFR AMPH AMZ2 ANGPT1 ANK1 ANKFN1 ANKFY1 ANKH ANKHD1 ANKMY2 ANKRD10 ANKRD13C ANKRD20A1 ANKRD28 ANKRD29 ANKRD44 ANKRD46 ANKRD50 ANKRD55 ANKRD6 ANKS1A ANP32B ANP32E ANTXR2 ANXA2 AP3S2 AP4E1 AP4S1 APBB2 APLP2 APOC2 APOL2 APP APPBP2 AQR AR ARFGEF2 ARGLU1 ARHGAP21 ARHGAP25 ARHGAP26 ARHGAP29 ARHGAP9 ARHGEF10 ARHGEF3 ARHGEF4 ARHGEF7 ARID1B ARIH1 ARL1 ARL3 ARL6IP1 ARMC7 ARMCX3 ARNT ARRB1 ARRB2 ARSJ ARV1 ASB17 ASB5 ASCC3 ASPH ATAD2 ATE1 ATF1 ATF2 ATF7 ATF7IP ATG10 ATG5 ATM ATMIN ATP11A ATP11B ATP2B1 ATP5PD ATP6V0E1 ATP6V1D ATP6V1E1 ATP6V1G1 ATP6V1H ATP7A ATP7B ATP8A1 ATP8B2 ATP9B ATRN ATRNL1 ATXN1 ATXN2 ATXN7 AUH AURKA AUTS2 AXL B3GALT6 B3GLCT BACE2 BACH1 BACH2 BAG1 BAIAP2 BANP BAZ1A BAZ2A BBS4 BBS9 BBX BCKDK BCL2L13 BCL6 BICC1 BIVM BLMH BLOC1S5 BLOC1S6 BLTP1 BLTP2 BLTP3A BLVRA BLVRB BMP2K BMPR1B BNC2 BPTF BRAF BRCA2 BRPF3 BSG BTBD8 BTNL3 BZW1 C1S C2CD3 CA1 CAB39L CABIN1 CACNA1A CACNA1C CACNA1D CACNA2D2 CACNA2D4 CACNB2 CALCRL CALD1 CAMSAP1 CAMTA1 CANX CAPRIN1 CAPS CAPS2 CAPZA1 CARD6 CARD8 CARF CASK CASP6 CASP8 CAT CATSPERB CAV1 CAVIN3 CBFA2T2 CBL CBX5 CC2D2A CCAR1 CCBE1 CCDC126 CCDC141 CCDC18 CCDC183 CCDC34 CCDC40 CCDC50 CCDC69 CCDC77 CCDC85A CCDC91 CCDC93 CCNB1IP1 CCND3 CCNDBP1 CCNY CCS CD109 CD177 CD226 CD2AP CD47 CD58 CD59 CD8B CDC123 CDC34 CDC42 CDC42SE2 CDC50A CDCA7L CDH10 CDH2 CDH26 CDK10 CDRT4 CEACAM6 CEBPG CELSR1 CEP112 CEP152 CEP290 CEP43 CEP44 CEP78 CERK CERS3 CERS6 CERT1 CETN3 CFAP251 CFAP263 CFD CFDP1 CFLAR CFTR CHCHD5 CHD2 CHD6 CHD7 CHD9 CHERP CHFR CHKA CHKB CHMP4A CHMP5 CHN2 CHORDC1 CHPT1 CHST11 CHST12 CIB2 CISD2 CKAP4 CKMT2 CLASP1 CLASP2 CLCC1 CLCN5 CLDN10 CLDN18 CLEC1A CLEC7A CLIC5 CLIC6 CLK4 CLN8 CLSTN1 CLTB CLYBL CMTM4 CNKSR2 CNOT6 CNTNAP5 COBLL1 COG5 COG6 COL18A1 COL22A1 COL23A1 COL27A1 COL4A1 COL4A2 COL4A6 COL5A1 COL6A1 COLEC11 COMMD10 COPE COPG2 CORIN CORO1C COX16 COX6A2 COX7A2L CPD CPM CPNE4 CPNE8 CPSF1 CPSF2 CPSF6 CPT1A CREB5 CREBL2 CREBZF CRTC3 CRYZL1 CSGALNACT2 CSK CSMD1 CSMD3 CSNK1A1 CSNK1G1 CSNK1G3 CSPP1 CSTF3 CTDSPL CTDSPL2 CTNNA1 CTSB CUL5 CX3CR1 CYB5D2 CYB5R3 CYFIP1 CYP20A1 CYP4V2 CYRIA CYTH2 DAB1 DAB2 DAB2IP DACH1 DAPP1 DBN1 DBNDD2 DCLK1 DCPS DCTN4 DCUN1D2 DDHD1 DDX10 DDX17 DDX27 DDX47 DDX52 DDX59 DDX60 DENND10 DENND11 DENND2B DENND3 DENND4A DENND4C DENND5B DENND6A DET1 DGKH DGUOK DHODH DHRS12 DHRS3 DHRS7 DHRS9 DIAPH2 DIAPH3 DICER1 DIP2B DIPK1A DIXDC1 DLC1 DLG1 DMD DMGDH DMXL1 DMXL2 DNAAF5 DNAH7 DNAI4 DNAJB9 DNAJC12 DNAJC13 DNAJC21 DNAJC25 DNAJC27 DNAJC3 DNMT1 DNPEP DNTTIP1 DOCK1 DOCK5 DOCK8 DOCK9 DPF3 DPH6 DPP6 DPP8 DPPA4 DPY30 DPYD DPYSL2 DPYSL3 DRC11 DSC1 DSCAML1 DST DTD1 DTNA DTX4 DTYMK DUS1L DUSP15 DUSP16 DUSP5 DYNC1H1 DYNC2I1 DYNC2I2 DYNLT1 DYNLT2 DYRK1A EARS2 EBAG9 EBF3 ECHDC2 ECI1 ECT2 EDEM3 EDIL3 EEA1 EEF1E1 EEF2 EEF2K EEIG2 EFCAB6 EFNA5 EFNB2 EFR3B EGF EGFLAM EGFR EHD1 EIF1B EIF2AK2 EIF2S1 EIF3C EIF3H EIF3K EIF3M EIF4A1 EIF4E2 EIF4G1 EIF5A EIF5A2 ELF2 ELL2 ELMO1 ELOVL2 ELOVL5 ELP3 EMCN EML1 EML2 ENAH ENOX2 ENPP1 ENPP3 ENPP7 ENSA EP300 EP400 EPB41L1 EPB41L4A EPHA7 EPS15 EPS15L1 EPS8 ERBB4 ERBIN ERC1 ERGIC1 ERICH1 ERO1B ESD ESF1 ETF1 ETFB ETFRF1 ETV3 EVC2 EWSR1 EXOC2 EXOC3L2 EXOC4 EXOC6B EXT1 EYA1 EYA4 F11R FAF1 FAHD1 FAM114A2 FAM120A FAM120B FAM135A FAM168A FAM168B FAM20A FAM20B FAM234A FAM3C FAM89A FANCI FARP1 FARSB FAT3 FBH1 FBLN7 FBXL17 FBXL7 FBXO11 FBXO22 FBXO25 FBXO3 FBXO38 FBXO42 FBXO7 FBXO8 FBXO9 FBXW11 FBXW2 FBXW7 FCHSD2 FDX1 FGD2 FGD4 FGD6 FGF1 FGF18 FGFR1OP2 FGFR3 FGL1 FHAD1 FHIP1A FHIT FIG4 FILIP1 FILIP1L FKBP15 FLCN FLVCR2 FMO2 FN1 FN3KRP FNBP1 FNBP4 FNDC3B FNIP1 FNTB FOCAD FOXJ2 FOXJ3 FOXK1 FOXO3 FOXP2 FREM1 FREM2 FRMD4A FRMD5 FRMD6 FRY FRYL FSD1L FTO FUBP1 FUCA2 FUS FUT8 FYB1 FYCO1 FZR1 GAB2 GAB3 GABRB3 GABRG1 GABRR1 GABRR2 GALC GALM GALNT11 GALNT17 GALNT18 GANC GAP43 GAPVD1 GARRE1 GAS7 GATAD2A GATAD2B GATD1 GBE1 GBF1 GBP2 GCNT2 GCSH GDAP2 GDPD1 GEMIN6 GEMIN7 GFM1 GFPT1 GGA2 GGACT GGPS1 GHR GINS3 GIPC2 GK5 GKAP1 GLDN GLE1 GLG1 GLIPR1 GLIPR1L1 GLOD4 GLRB GLRX3 GLS GLT8D1 GLUD1 GMDS GMEB1 GNA12 GNB1 GNB4 GNB5 GNE GNG12 GNG4 GNS GOLGA8B GOLGB1 GON4L GOSR1 GOT2 GP1BB GPAM GPBP1 GPBP1L1 GPC4 GPD2 GPHN GPM6B GPR107 GPR155 GPR180 GPR27 GPR63 GPRC5B GPRIN3 GPT GRB14 GRB2 GRHL1 GRHL2 GRIK1 GRIK3 GRIN2A GRK4 GRM7 GRM8 GSE1 GSK3B GSPT1 GSTA4 GSTO2 GTF2A1L GTF2F2 GTF2H3 GTF3C1 GUCY1A2 GULP1 GYG2 GYS1 H2AC6 H4C11 H4C12 H4C13 H4C5 H4C8 HACD2 HACD3 HAGH HDAC2 HDAC4 HDAC9 HDDC2 HDHD5 HDLBP HEATR5B HECW2 HEG1 HELLS HELZ HERC4 HGSNAT HHEX HIF3A HINT3 HIVEP1 HIVEP2 HMCN1 HMG20A HMGB1 HMGCLL1 HNRNPA1 HNRNPH1 HNRNPL HNRNPM HOMER1 HOOK3 HPGD HPS1 HS2ST1 HS3ST3B1 HSD17B4 HSDL1 HSDL2 HTR2C HYCC1 IBTK ICA1L ICAM3 ICE2 ICMT IDI1 IFI16 IFT140 IFT172 IFT38 IFT56 IFT80 IGSF3 IHO1 IKBKE IKZF5 IL17RC IL36A IL6R IL6ST IMMP2L IMPACT ING1 ING2 ING4 INO80 INO80D INPP1 INPP4A INPP4B INPP5A INPP5F INSR INTS4 INTU IPO5 IPO8 IQCH IQGAP1 IQGAP2 IQGAP3 IQSEC1 IREB2 IRS2 ISOC2 ITCH ITFG1 ITGAV ITGB1BP1 ITGB6 ITGB8 ITGBL1 ITIH2 ITIH4 ITPKB ITPR2 ITPR3 ITPRID2 ITSN1 ITSN2 IVL JAK1 JAK2 JAZF1 JCAD JPH1 KALRN KANK1 KANK2 KBTBD2 KCMF1 KCNAB1 KCNAB2 KCNB1 KCNE1 KCNH7 KCNJ8 KCNK1 KCNMB1 KCTD9 KDM7A KDSR KIAA0232 KIAA0586 KIAA1217 KIDINS220 KIF13A KIF14 KIF16B KIF1B KIF2C KIF3B KIF5B KIF6 KIFAP3 KLHDC10 KLHL13 KLHL20 KLHL23 KLHL5 KLHL9 KMT2C KMT2E KPNA1 KPNA3 KRABD2 LAMA2 LAMA3 LANCL2 LAPTM4A LARGE1 LARGE2 LARP1 LARP7 LARS1 LARS2 LATS2 LCORL LEPR LETM1 LHFPL2 LHFPL6 LILRA6 LILRB3 LIN9 LINGO2 LMBR1 LMCD1 LMF1 LMO7 LMOD3 LNX2 LONP1 LONP2 LONRF2 LPAR1 LPCAT2 LPCAT3 LPIN1 LPP LPXN LRBA LRCH1 LRCH2 LRCH3 LRGUK LRP12 LRP4 LRP5 LRP6 LRP8 LRPAP1 LRPPRC LRRC1 LRRC2 LRRC27 LRRC49 LRRC58 LRRC8C LRRC8D LRRFIP2 LRRN3 LSS LTBP1 LUC7L2 LY75 LYPLAL1 LYRM4 LYRM7 MACF1 MACROD1 MAD1L1 MAGED2 MAGI3 MAGOH MALT1 MAN1A1 MAN1B1 MAN2A1 MAN2B2 MANBA MANEA MAOB MAP1LC3A MAP2K2 MAP2K5 MAP3K15 MAP3K2 MAP3K7 MAP4K4 MAP7D1 MAPK1 MAPK9 MAPKAP1 MAPRE2 MAPRE3 MARK1 MARK3 MAST2 MAST4 MAT2B MAX MBNL1 MBNL2 MBP MCC MCM10 MCM2 MCM3 MCM3AP MCM5 MCPH1 MDN1 ME1 ME2 ME3 MECP2 MED13 MED13L MED16 MED22 MED30 MED31 MED7 MEF2C MEIS2 MEMO1 MERTK METAP2 METRNL METTL15 METTL16 METTL2B MFAP5 MFF MFHAS1 MFN1 MFN2 MFNG MFSD8 MGA MGAT4A MIA2 MIB1 MICAL2 MICAL3 MICALL2 MICU1 MICU3 MID2 MIGA1 MIP MKLN1 MKS1 MMAA MMEL1 MMP24 MMP25 MOB1A MOB4 MON2 MORN1 MORN5 MOXD1 MPDZ MPHOSPH9 MPI MPP1 MPPED2 MRC2 MRPL12 MRPL19 MRPL3 MRPL58 MRPS35 MRTFA MSI2 MSRA MSRB2 MSRB3 MTA3 MTAP MTDH MTERF4 MTFR1 MTMR12 MTR MTREX MTRF1 MTRR MTSS1 MTUS1 MUC13 MUSK MVB12A MYBL1 MYCBP MYH11 MYL9 MYO1B MYO1E MYO5C MYO9A MYOC MYOM3 MYOZ2 N4BP1 NAALAD2 NADSYN1 NALF1 NANS NARF NCAM1 NCAPD2 NCAPG2 NCAPH2 NCK1 NCKAP1 NCOR2 NDC1 NDE1 NDFIP2 NDRG1 NDST1 NDUFB2 NDUFS4 NEB NEBL NEDD1 NEDD4 NEGR1 NEK1 NEK11 NEK4 NEK6 NEK7 NEK9 NEMP1 NET1 NEXN NF1 NF2 NFATC3 NFIA NFIB NFIC NFKB1 NFRKB NFX1 NFYC NHERF2 NIBAN1 NID2 NIN NIPA1 NKD2 NLGN1 NLGN4X NLN NLRP10 NME7 NNT NOB1 NOCT NOD1 NOL10 NOL7 NOTCH1 NOTCH3 NOVA1 NOX5 NPEPL1 NPEPPS NPHP3 NPLOC4 NPR3 NPTN NQO2 NR1D2 NR2C1 NR3C1 NR3C2 NRG1 NRP1 NRP2 NSD1 NSD3 NSMAF NSMCE4A NSUN2 NT5C NT5C2 NTN1 NTRK2 NTRK3 NUDT12 NUDT15 NUDT4 NUDT6 NUFIP1 NUMB NUP214 NUP58 NUP88 NUP98 NXN OBI1 OCEL1 OGDH OGFOD1 OMA1 OPA3 OR1J4 OR2H1 OR5K1 ORC3 OSBPL1A OSBPL2 OSBPL3 OSBPL5 OSBPL8 OSR2 OSTM1 OVOL2 OXCT1 P2RX1 P2RY14 P3H1 P4HB PABIR3 PACS2 PACSIN2 PAFAH2 PAH PAK2 PAK4 PALLD PALM2AKAP2 PALMD PANK4 PANX1 PAPOLA PAPOLG PAPPA2 PARD3 PARD3B PARL PARVA PARVB PATJ PAXIP1 PBX1 PCCA PCDH7 PCDH9 PCDHGA10 PCDHGA2 PCDHGA3 PCDHGB3 PCGF5 PCLAF PCM1 PCNT PCNX1 PCP4 PCSK6 PCYOX1 PDCL PDE10A PDE1C PDE3B PDE7A PDE8A PDGFB PDGFD PDGFRL PDHA1 PDHX PDIA5 PDLIM5 PDPK1 PDS5B PDSS2 PDXK PDZRN3 PELI1 PEMT PEX13 PEX26 PGAP1 PGLS PGP PGPEP1 PHACTR1 PHACTR2 PHACTR4 PHB1 PHF11 PHF14 PHF20 PHF21A PHF8 PHKB PHTF1 PHTF2 PI4K2A PIBF1 PIGK PIGN PIGV PIK3C2A PIK3CA PIK3R1 PIK3R3 PIK3R5 PIP5K1A PIP5K1C PITPNA PITRM1 PJA2 PJVK PKD1 PKHD1 PKN2 PKNOX1 PLA2G6 PLA2R1 PLAAT1 PLAC8 PLAUR PLCE1 PLCG1 PLCG2 PLCL1 PLCL2 PLCXD2 PLCXD3 PLD1 PLD6 PLEKHA5 PLEKHH2 PLPBP PLPP3 PLSCR4 PLXDC2 PLXNA2 PLXNA4 PLXNB2 PM20D2 PMPCB PMS1 PNPLA4 PNPO POFUT2 POFUT3 POLDIP3 POLG2 POLH POLR1B POLR2H POLR2I POLR3B POSTN POT1 POU2F1 PPARA PPARG PPID PPIL4 PPM1A PPM1B PPM1D PPM1K PPP1CB PPP1R12B PPP1R14B PPP1R15A PPP1R1C PPP1R37 PPP1R7 PPP1R9A PPP2R1A PPP2R2B PPP2R3A PPP2R5C PPP3CA PPP3R1 PPP4R1 PRDM2 PREP PRKAA1 PRKAB2 PRKAG2 PRKAR2B PRKCB PRKCH PRKCI PRKG1 PRLR PROM1 PRORP PRPSAP1 PSD3 PSEN1 PSMA7 PSMC3 PSMD12 PSMD7 PSPC1 PTAR1 PTBP2 PTCD2 PTCD3 PTEN PTGES PTGR2 PTK2 PTP4A1 PTPN21 PTPN22 PTPN3 PTPN4 PTPN5 PTPRA PTPRG PTPRM PTPRR PTTG1IP PUM1 PUM2 PUM3 PUS7L PWWP2A PWWP2B PWWP3B PXDNL PXMP4 PYGL PYM1 QPCT QTMAN R3HDM2 RAB18 RAB21 RAB27B RAB2A RAB30 RAB33B RAB3GAP1 RAB3IP RAB40C RAB6A RABEP1 RABEP2 RABIF RAD17 RAD50 RAD51C RAE1 RAF1 RAI1 RALGPS1 RANBP10 RANBP9 RAP1GDS1 RAPGEF2 RARB RARS2 RASA1 RASA2 RASAL2 RASGRF2 RASSF2 RASSF8 RAVER2 RBBP9 RBCK1 RBL1 RBM20 RBM27 RBM33 RBM6 RBMS2 RBMS3 RBPMS RC3H2 RCOR3 RDH10 RDX REEP3 RELL1 REM1 RERE RETREG1 RETREG3 REV3L REXO2 RFLNB RFTN2 RFX7 RGL1 RGN RGS1 RGS3 RGS5 RHBDD2 RHOB RICTOR RIMS2 RIN3 RIPOR2 RIT1 RMDN1 RMDN2 RNASET2 RNF114 RNF115 RNF125 RNF130 RNF138 RNF14 RNF145 RNF149 RNF157 RNF17 RNF180 RNF207 RNF213 RNGTT RNH1 RNPEPL1 RNPS1 ROCK2 RORA RPA1 RPIA RPL13 RPL22L1 RPL27A RPL5 RPL7 RPLP1 RPLP2 RPRD2 RPS15A RPS6KA1 RPS6KA2 RPS6KA5 RPUSD4 RREB1 RRM2B RRP12 RSRC1 RSU1 RTEL1 RTF1 RTN4IP1 RTTN RUBCN RUFY1 RUNDC1 RUNX1T1 RUNX2 RXRA RYBP RYR1 SAFB2 SAMD12 SANBR SASH1 SATB1 SBF2 SBNO1 SCAMP2 SCAND1 SCD5 SCML2 SCML4 SCN10A SCN8A SCN9A SCO2 SCOC SCYL2 SDC2 SDF2 SDF4 SDHAF3 SDHC SDK2 SEC16A SEC61B SEC63 SELP SEMA3C SEMA4F SEMA6A SEPTIN5 SEPTIN8 SERAC1 SETD2 SETD3 SEZ6L SF3A3 SFRP1 SFTPB SGCB SGCD SGCG SGSH SGSM2 SGTA SGTB SH3BP4 SH3BP5 SH3D19 SH3GL2 SH3GL3 SH3RF3 SH3YL1 SHANK2 SHOC2 SHROOM2 SHTN1 SIGIRR SIL1 SIPA1L3 SIRAL1 SIVA1 SKAP2 SKI SKIC3 SLAIN2 SLC12A1 SLC12A7 SLC13A4 SLC16A3 SLC16A6 SLC22A15 SLC22A16 SLC22A23 SLC23A2 SLC24A2 SLC24A3 SLC25A12 SLC25A16 SLC25A18 SLC25A21 SLC25A40 SLC25A46 SLC26A1 SLC26A7 SLC27A3 SLC28A1 SLC2A13 SLC30A6 SLC30A7 SLC30A9 SLC33A1 SLC34A2 SLC35A3 SLC35D2 SLC35F3 SLC37A3 SLC38A10 SLC44A1 SLC44A5 SLC46A3 SLC4A4 SLC60A2 SLC67A1 SLC6A13 SLC7A2 SLC7A6 SLC7A8 SLC8A1 SLC9C2 SLCO3A1 SMAD1 SMAD2 SMAD3 SMAP2 SMARCA4 SMARCAL1 SMARCC1 SMARCD1 SMC4 SMG1 SMN1 SMURF1 SMURF2 SNAP23 SNCA SNCAIP SNF8 SNRPN SNTB2 SNTG1 SNX1 SNX24 SNX25 SNX29 SNX3 SORBS2 SORCS1 SOS2 SP100 SPACA4 SPAG16 SPAG9 SPATA13 SPATS2 SPCS2 SPG7 SPIRE1 SPOCK1 SPON1 SPTBN1 SPTY2D1 SQSTM1 SRD5A1 SREBF1 SREBF2 SRFBP1 SRL SRPK1 SRR SRRM2 SRSF3 SS18L1 SSBP2 SSH2 SSR1 SSU72 SSX2IP ST3GAL1 ST3GAL3 ST3GAL4 ST6GAL2 ST6GALNAC3 ST7L STAB2 STAC STAM2 STAMBPL1 STARD10 STARD13 STARD7 STAT1 STAT5B STAU2 STIM2 STK10 STK11 STK3 STK39 STOM STON1 STON1-GTF2A1L STRBP STRIP2 STRN3 STT3B STX12 STX16 STX2 STX6 STXBP4 SUCLG1 SUMO3 SUPT20H SURF1 SURF4 SV2B SV2C SVEP1 SVIL SYK SYNE2 SYNPO2 SYNPR SYT5 SYT6 SYT9 SYTL2 SZT2 TACC1 TACC2 TAF4 TALDO1 TANC1 TAPT1 TARBP1 TARS3 TAS2R14 TATDN1 TATDN3 TBC1D1 TBC1D12 TBC1D14 TBC1D15 TBC1D22A TBC1D22B TBC1D4 TBC1D7 TBC1D9B TBCD TBK1 TBL2 TBX1 TBX5 TCAF1 TCEA1 TCEA3 TCF12 TCF25 TCF3 TCF4 TCTN3 TDRD7 TEK TENM2 TF TFB1M TFB2M TFCP2 TFDP2 TG TGDS TGFA TGFB2 TGS1 THADA THEM4 THOC5 THOC7 THRAP3 THRB THSD4 THSD7A THTPA THUMPD2 TICAM2 TIMM23 TIMM9 TIPRL TJP1 TJP2 TKTL1 TLE1 TLE2 TLE4 TLK1 TLK2 TLN1 TLN2 TM2D1 TM4SF18 TM6SF1 TM7SF3 TMBIM4 TMC7 TMED4 TMED7 TMEM11 TMEM129 TMEM132D TMEM135 TMEM143 TMEM167A TMEM170A TMEM178A TMEM181 TMEM39A TMEM62 TMEM64 TMEM68 TMEM74 TMEM80 TMEM87A TMOD3 TMPRSS15 TMTC1 TMTC2 TMTC3 TMTC4 TNFRSF19 TNIK TNNI3K TNNT3 TNPO3 TNRC6A TNRC6B TNS3 TOPBP1 TOR1A TP53BP1 TPCN1 TPD52L2 TPK1 TPM3 TPMT TPST1 TRAF3 TRAFD1 TRAPPC12 TRAPPC8 TRDN TRIM13 TRIM14 TRIM16 TRIM24 TRIM26 TRIM32 TRIM5 TRIM62 TRIM72 TRIO TRIP11 TRPC1 TRPS1 TRRAP TSEN2 TSGA10 TSHZ1 TSHZ2 TSNAX TSPAN14 TSPAN32 TTBK2 TTC7A TTI1 TTLL1 TTN TUBB1 TUBD1 TULP3 TUSC3 TXLNB TXNRD1 TXNRD3 TYW3 U2SURP UBA2 UBA6 UBAP1 UBE2B UBE2D1 UBE2E1 UBE2G1 UBE2G2 UBE2H UBE2J1 UBE2J2 UBE2K UBE2R2 UBE3A UBXN2B UCHL3 UCKL1 UFSP2 UGCG UGP2 UGT8 ULBP1 ULK4 UNC13B UNC45A UNK UNKL USP16 USP24 USP28 USP3 USP32 USP34 USP37 USP4 USP40 USP45 USP53 USP6NL USP7 USPL1 UTRN VCL VDAC3 VEZT VGLL4 VMP1 VPS13A VPS13B VPS13C VPS13D VPS33B VPS36 VPS8 VRK3 VWA5A VWA8 WASF2 WASHC3 WASHC4 WDFY1 WDR17 WDR20 WDR27 WDR31 WDR33 WDR37 WDR48 WDR5B WEE1 WHR1 WIPF1 WIPI1 WIPI2 WNK1 WRAP73 WWC2 WWC3 XIAP XPNPEP3 XTBD1 XYLT1 YAP1 YIPF4 YIPF6 YJU2 YTHDC2 YTHDF1 YWHAE YY1AP1 ZBED4 ZBTB20 ZBTB37 ZBTB44 ZBTB46 ZBTB7A ZC2HC1A ZC3H12C ZC3H13 ZC3H6 ZC3H7B ZCCHC3 ZCCHC7 ZCWPW2 ZDHHC11 ZDHHC2 ZDHHC20 ZDHHC21 ZDHHC4 ZEB1 ZEB2 ZFAND1 ZFAND2A ZFAND3 ZFAND4 ZFAND6 ZFP28 ZFP69 ZMPSTE24 ZMYM6 ZMYND11 ZNF106 ZNF112 ZNF117 ZNF12 ZNF141 ZNF146 ZNF148 ZNF20 ZNF200 ZNF226 ZNF263 ZNF275 ZNF277 ZNF280C ZNF292 ZNF317 ZNF320 ZNF329 ZNF333 ZNF337 ZNF343 ZNF346 ZNF415 ZNF432 ZNF444 ZNF451 ZNF460 ZNF468 ZNF493 ZNF514 ZNF547 ZNF565 ZNF638 ZNF652 ZNF655 ZNF667 ZNF677 ZNF7 ZNF704 ZNF708 ZNF709 ZNF738 ZNF763 ZNF785 ZNF808 ZNF846 ZNF862 ZNF875 ZNRF2 ZRANB3 ZSCAN22 ZSCAN5A ZSWIM1 ZSWIM5 ZZZ3
Column: 1759-8753-2-13-S1.XLS-Heart-Gene_Symbol

Paper: PMC3215961 (part 1 of 2)
